Paper: PMC7905188
Gene lists read by software from the paper's tables and supplementary files (Rummagene). Names were converted to human gene symbols, whatever the organism studied; row order is not kept.

Column: Table_3.XLSX-immnue_DEGs-Unnamed_4
Caption: To identify the immune-related and stromal-related genes, differential analysis by using NetworkAnalyst was performed (**Supplementary Table 3**)  Click here for additional data file
Genes (1276): C11orf96, DUOXA2, UTS2, IL7R, BTLA, IGLL5, INSL3, GRAP2, TM6SF1, MRC1, LANCL3, SNCA, S100A4, TIPE3, PKIB, MSC, SLC37A2, PAPLN, ZNF469, FCHO1, PTGER2, HAND2, LARGE2, TYROBP, ST6GALNAC5, NKD1, LY96, C11orf21, BMAL2, DPEP2, IRF4, KCNQ5, P2RY6, KANK4, NGFR, RASD1, DGKA, NTRK1, CYP3A4, APOBR, CD3E, KCNK13, FAM78A, TMEM156, PWWP3B, RNASE1, ZEB2, SFRP4, RGS10, PHLDA3, GPR183, APBA2, GRPR, MGP, TMC8, ITGA4, KIAA1755, EIF1AY, ADAMTS2, ARHGAP15, DOCK11, SIGLEC14, SAMD5, SIDT1, TNF, ANO9, OGN, MACC1, BIRC7, PTGIR, TNFRSF9, HCAR2, PLAUR, GREB1, FCRL3, LUM, ADTRP, HTRA3, PRUNE2, PDE4B, ARHGDIB, AQP6, APOBEC3A, IL18, TLR2, PLAAT4, STRA6, SLC6A2, CDHR1, SPP1, TBC1D10C, RUNX3, RPS4Y1, TMEM158, ANOS1, SGCD, MT1F, IL2RG, GNGT2, CD200R1, PDE6B, ITGAD, LILRB1, EMILIN1, NLGN4Y, POSTN, TCAF2, EREG, LY9, CLEC4D, SRGN, PMAIP1, PNMA2, RAB27B, P2RX5, CCL17, LRRK1, GALNT17, SPINT1, TRPA1, EMP3, ARRDC5, MAP9, IL24, RAB39B, AXL, SLC2A6, CTLA4, ADAP2, SDS, DNAH5, CCL26, ADD2, MNDA, LTB, IFI27L2, RGSL1, CRIPTO, NTNG2, RCAN2, CLIC6, NTS, CLEC4M, SLC1A7, KLRD1, COL5A1, CA4, DOCK10, PSMB9, KLRK1, LAMP3, GZMH, MEDAG, NLRC3, DAB2, LAMA2, ISLR, MS4A1, AKR1B10, TSPYL5, MFAP2, BMPR1B, TNIP3, TBX21, LRRC25, CTSV, COL11A1, ST6GAL2, GPR18, TNFAIP8, ABI3BP, PTPRC, FMN1, F2RL1, GZMB, HLA-DQA2, FCRLA, C2CD4A, ETV7, MARCO, S100A6, PLCB2, EML6, JAKMIP1, GBP5, LRRC4C, FASLG, ANKRD22, TCL1A, C1QC, LRP2, CLEC4A, PCP4, CIBAR2, SNAI3, CXorf65, CD72, ANKRD55, CXCL8, RNF150, TLR10, CSF3R, CD96, IFI27, PLA2G4A, GPR84, HCLS1, GNLY, SP5, BCL2A1, PRKCB, SIGLEC10, LCN2, TNC, SPTA1, SLC6A6, TMEM154, CYTIP, CCL22, PTPRO, DKK4, SCML4, RTP5, GPR55, SCIMP, GAPT, CLEC2B, AGR2, SLPI, CCL19, SPHK1, GRAMD1B, SELENOM, MT1M, CARMIL2, GPR141, IDO1, BHLHE41, DES, APOBEC3H, HK3, GNG2, PDZD4, APOBEC3C, KCNH6, LGALS9, WIPF1, IL10RA, IKZF3, CD8A, HAS2, NNMT, HLA-DPB1, SRPX2, STYK1, RAB3C, FUT6, CPXM1, CCND2, MS4A4A, IGSF21, CFP, BFSP2, TM4SF20, TNFRSF11A, ACAP1, EFNA5, GPX2, SLC4A10, CD27, CD52, SVEP1, SLAMF1, CD226, ST8SIA4, RHOV, BIRC3, NTRK2, OLFM1, GTSF1, PDPN, IL15, WNT10A, AEBP1, LIF, CD5, OMD, HAPLN3, POU2AF1, UCP2, P2RY13, TMIGD2, CCL13, SIGLEC7, PLCH2, ABI3, SFMBT2, KCNIP1, IL10, CLEC12A, PIK3CG, GDF10, CLEC7A, PRF1, SAMD9L, GPRIN3, TREM1, THEMIS2, NIBAN3, COL16A1, TNFRSF11B, SEL1L3, CD163, IL34, SOCS1, SGPP2, SOD3, DTHD1, FOXL1, RARRES1, LIMD2, VTCN1, GPR85, CD300C, PRSS22, FBLN2, THBS2, SEPTIN1, SSTR1, SIGLEC11, RSPO3, UPP2, CD163L1, PI3, SYTL1, PHLDA2, AIM2, FLT3, M1AP, APCS, DCLK1, C1QA, OLFM4, FOLR2, LY6E, ECM1, CD38, CASP1, TRPM2, DOCK2, MT1E, FYB1, NKG7, CSF2RB, ASPG, EPHA3, DOK3, LIPM, LPAR1, SLC15A3, IKBKE, F2RL2, FAM178B, CTHRC1, HLA-DQB2, LCP1, THBS4, GMFG, LY86, APOA4, LILRA4, HLA-DRA, ITGB8, SYTL3, GOLGA6B, ZBP1, RIPOR2, RUNX2, ARL14, CRISPLD2, CPXM2, VENTX, PIK3R6, CCL11, ACTN2, KCNN4, TINAG, ICOS, KIAA1549L, SPATA12, SOD2, ITGA11, TRPV2, COTL1, XCR1, SOCS3, SAA1, ZNF683, S100P, IL32, IGSF6, RASL10B, MOXD1, XYLT1, SELL, RASAL3, CCL24, GDF2, OSCAR, PHYHIPL, SRARP, SGCA, PTGFR, PDZRN4, C9, ARL4C, CDCP1, EOMES, FCGBP, PARVG, PDE6G, TMPRSS13, CFD, C9orf152, SLAMF6, DACT2, CADM3, TMEM229B, LYPD5, LILRB2, MAP4K1, VSX1, LAPTM5, HCK, LRG1, SLA, ADA2, APOBEC3D, FCN1, CLEC17A, AIF1, SSC5D, MMP12, CCN5, CCL5, C3orf80, DPT, CD69, GNG4, ID4, EVI2A, MCOLN2, GABRR3, IL16, CLEC9A, FCGR2A, TMEM71, ANXA13, ERICH5, CD28, MXRA5, CD207, PLEK, TACSTD2, TESPA1, PLA2G2D, ASCL1, TMPRSS3, VSIG1, IFI44L, ROR2, PTGER4, ZNF365, CXCL14, IGDCC3, CXCR3, SIGLEC1, EVI2B, PDE1A, GZMA, TMEM92, NEGR1, PNOC, C3AR1, CALHM6, GLI2, EBI3, CRTAM, HDAC9, CYP2S1, PDGFRA, NCAM1, FXYD2, STX11, MYO1G, SLC7A7, CORO1A, CCL2, ZNF831, GPSM3, SLAMF8, KCNA3, OTULINL, P2RX1, BASP1, HGF, CXCL10, STAP1, FDCSP, CELF2, AOAH, KCNMB1, FCER1G, BIN2, BNIP5, CD1B, ABHD1, TIMD4, FPR2, IL2RA, SRPX, PRKCQ, LAIR1, CDH19, CNTN1, PIK3CD, CD300E, CD79A, RASGRP1, GBP4, PCBP3, SLC24A3, SLFN12L, ANKRD35, TIFAB, WAS, FERMT3, DUOX2, TIGIT, CD48, CD2, RNASE6, HAVCR2, PEG10, ARHGAP22, FNDC1, TFEC, TNFSF15, PTGES, GLT1D1, IDO2, LAMP5, F13A1, PLA2G7, POU2F2, SEMA3E, ANO5, SORCS2, CD300A, PTAFR, XCL1, LILRA5, EMILIN2, C1QTNF7, CCR3, NTRK3, MRC2, VCAN, IFITM1, SLC38A5, OLR1, ICAM1, TRIM6, XCL2, GPBAR1, CCDC136, LY75, BCL11B, LMTK3, RAB7B, PTPN7, UBD, MAP1A, CCL18, CLEC4G, ZC3H12D, STAT4, IL12B, CD44, RGS4, NCR3, LRRC15, CD244, ADCY7, SKAP1, SAMD11, KCNF1, FCRL1, KCTD12, HPGDS, MROH2B, ITGAX, SIRPB1, TLR7, ANKRD1, KNDC1, MS4A6A, TREM2, CNR2, SLC7A8, BMP5, TMEM45A, RGS1, CHL1, SLAMF7, FZD2, RASSF2, TNFRSF18, NLRP2, SPNS3, GNA15, ARHGAP25, WIPF3, CXCL11, NELL2, COL8A2, PRELP, CD247, CARD11, TNFSF13B, ADGRE5, AKR1B15, ST8SIA1, DUSP5, CD3D, CXCR6, HHIP, CD209, CHST4, FA2H, UCHL1, ASB2, PIGR, UGT2A1, HOPX, WDFY4, CD33, COL14A1, CD1A, AXIN2, IFI16, CFTR, SP140, RAC2, KCND2, S100A9, HLA-DMA, RCSD1, TUBB4A, ADRA2A, CXCL12, CHIT1, CTNNA2, IKZF1, ALOX15B, FXYD5, PLTP, CXCR2, PVALB, HLA-DMB, CCR5, CD70, GSDMA, RAB3IL1, CD74, DNAJC5B, EIF4E3, GLIPR2, ARL11, SHISAL2A, NCF4, CMTM2, CASKIN1, COMP, TNFRSF13C, ATP1A3, INPP5D, COLEC10, GABRP, INMT, CAPG, FMOD, BTK, THEMIS, BEND6, ALOX5AP, BACE2, SYT13, SIRPG, SH3GL3, JAML, HOXC4, RHBG, CD68, CEACAM3, ATP2A3, GAB3, PGR, MARCHF1, CSF1, EGR2, RHBDL3, PMP22, ODAM, HLA-F, TMIGD3, TMEM132E, TREML2, OSM, HLA-B, MMP19, SIGLEC12, COL3A1, ITGAM, SAMD3, CASP5, LTA, CATSPER1, EPSTI1, JCHAIN, LAT2, CCDC80, SIT1, MMP28, LGI2, B3GALT2, GPR174, NTM, ZAP70, LST1, CLIC2, CCL4L2, RTN1, CD40LG, FCMR, BATF3, MZB1, SEMA4A, C5AR1, IL1B, GPR171, FLRT2, CLNK, CXCL3, C1QTNF1, PKIA, TRIM55, PLA2G2A, CIITA, MCTP2, CHI3L2, SLC34A2, SELPLG, GZMK, BANK1, CCDC88B, CTSW, ARHGAP30, RASGRP4, SPIC, SULT4A1, S100A8, CCN4, FGFR2, COL1A1, CCR1, MMP25, LTBP2, RYR1, TRAT1, RGS2, TCHH, LILRB4, CCL21, ADGRE1, PRAM1, APOBEC3G, CD8B, CLEC10A, P2RY10, KCNK6, MPEG1, EGFL6, EPB41L3, ABCD2, S1PR4, ITGB2, SEMA3C, IFI44, DOCK8, DIRAS2, SHISA2, HLA-DPA1, DIO3, KHDC1, WFDC2, TOX, DOK2, HKDC1, PYCARD, CD19, PIK3R5, ARHGAP9, NCAM2, IL18R1, MFAP4, EFEMP1, LBP, RSPO2, GNAO1, NCF1, GGT5, PPM1N, GYPE, LCK, FCN3, MUC13, LGR5, CR1L, CYBA, RASAL1, PTGDR, MT1H, CCR8, NALCN, SH3BP1, HLA-DOB, SASH3, PRDM1, LILRA1, JAK3, IL2RB, FGD3, FCRL6, C1QB, CSF1R, CD1C, COL22A1, RGS18, PLEKHO2, FAP, FAM177B, CD300LB, PLEKHA4, SMCO2, CXCL13, VIL1, PDLIM4, LAX1, GPR34, GCSAM, CFHR3, GPR82, UGT3A1, TTC24, RORB, GPR68, TSPAN32, ZNF80, FGL2, CCR7, ICAM3, CD86, GLIPR1, ADAM12, CD53, PDZRN3, NLRP3, CXCL2, EGLN3, GCNT3, BNC2, FUT7, KCNJ6, KRT23, CREB3L1, CCL3, JHY, SLFN13, RAB38, S100A3, PTGS2, ITK, GPR65, C7, STAC, SIRPB2, SSPN, SAA2-SAA4, TNFSF8, PDCD1LG2, GAS1, LGALS3BP, MS4A2, MCUB, MEOX1, GAS7, PLD4, BICC1, HTRA4, CCRL2, PODN, SLC8A1, RGS13, METRNL, LILRA2, ZCCHC18, TIMP1, LAG3, CBLN4, TNFRSF8, AMPD1, CNNM1, CD180, KCNU1, NME8, TPSAB1, DCN, PAGE4, MILR1, CIDEC, VNN2, S100B, FAM169A, RNF43, ADAMDEC1, FAM110C, SIGLEC9, TPSB2, LPAR5, ANKFN1, GRIA3, CD22, CERCAM, TTC16, RNF175, LOXL1, TMEM119, GNG8, CD177, SERPINB8, CDH11, FAM163B, FAIM2, SLITRK4, BGN, SH2D2A, B3GNT7, ACAN, CERKL, CRLF2, TRIM22, SHISAL1, WNT10B, MMP9, SPOCK2, HLA-DOA, PROM1, CD5L, CNGB1, SLC22A31, IGFBP6, CXCL5, PEAK3, FCRL2, HTR3A, OAS2, RASL11B, LYL1, ANTXR1, FAM3B, LRRN3, RFLNA, CCR4, LAMC2, DPEP3, MTHFD2, SLAIN1, REG3A, ITGBL1, SULF1, LINGO3, FPR1, BATF, CHRM2, LGALS2, ANK2, PADI2, CYSLTR1, LAIR2, CAMK4, UBASH3A, CHRDL1, HMOX1, PLAU, DAPP1, TMC5, SYNGR3, SMIM43, UBASH3B, GBP6, HACD4, PLCXD3, COL10A1, TIPE2, BHLHE22, C5orf58, GBGT1, CD3G, PI16, MS4A14, PF4V1, GPR132, PTGIS, CMKLR1, MAGEB17, S100Z, ADAM28, GZMM, NTF3, SIM1, ALOX5, TRIM40, TNFRSF13B, GLP2R, FAM180A, TRIM31, IP6K3, CXCL6, LTK, MMP2, GAL3ST4, MYEOV, VAV1, RHOH, LCP2, CSF2RA, CYTH4, CXCL1, STING1, SYN1, DEF6, MAL, LSP1, SEMA4D, ASCL2, PDCD1, CD80, ITM2A, CD1E, SLA2, KLRB1, PILRA, HLA-DQB1, COL2A1, MS4A7, IL18RAP, DACT3, GIMAP4, BPIFB2, SHISA3, MMP7, SOWAHD, THBS1, SIGLEC5, CDH17, MATK, MICAL1, RUBCNL, DGKG, DPEP1, VNN1, NFAM1, MS4A4E, CR2, TLR8, ARNT2, SIGLEC8, TBX4, CRIP1, TASL, GPNMB, PPP2R2B, CTSS, DHRS9, CYBB, HEPH, ADGRE2, COL13A1, RETN, SLC9A9, ADAMTS3, FGD2, PLB1, PSTPIP1, CD37, RASGEF1A, SPINK1, CPZ, KLRC1, ARSF, FPR3, SYK, GFRA2, CHST11, CHRDL2, VCAM1, CRHBP, RIPK3, GSTP1, P2RY12, S100A11, KIR2DL4, HAMP, CRYAB, TNFRSF17, HLA-DRB1, SPI1, CD7, MGAM, ZNRF3, CPNE5, FCER1A, EGR3, SPIB, CD6, SH2D1A, HSH2D, HCST, HPGD, CXCL9, TAGAP, RRAD, CD300LF, GFPT2, TDO2, ACKR1, TGFB1, PCDH7, NCKAP1L, WFDC1, CCL20, PRKAR2B, MLLT3, PLAC8, PBX4, KCNC1, AKR1B1, WNT2, VSIG4, KCNK15, C4orf50, PTCRA, PCED1B, SAA2, DUSP4, UNC13D, IL18BP, HP, GNB4, CD4, EMB, RAB31, BLK, PLPP4, CLEC4E, FGR, SLC28A3, LILRB5, CRP, PLEKHO1, TRAF3IP3, CCL4, SAMSN1, CCR2, PTGS1, MEI1, ERMN, HLA-DRB5, BCO1, PTPN22, KEL, HSPB7, RUFY4, CR1, IPCEF1, KLHL6, HAS1, IFNG, CPA3, CEACAM21, NCF2, COLEC12, WNT1, STMN2, TNFAIP6, CCBE1, STAB1, HTR7, FMNL1, IL12RB1, SCARA5, CLEC5A, RIC3, CILP2, NOTUM, NXF3, ZG16B, CA12, SNX20, IL6, WNT4, ENPP5, FCGR3B, PTGDS, MAB21L2, FIBIN, RAB33A, NCR1, MFAP5, ACSL4, MSR1, DUSP2, TBXAS1, GEM, CEACAM4, TMEM200A, PARP8, CCL8, LYZ, COL1A2, SPN, GATA3, FAM43B, CARD16, C16orf54, MYBPC2, OR2I1, HPSE, STK17B, SLC12A3, IL21R, FCGR2B, FCRL5, MYO1F, CST7, FCGR3A, LDAF1, CPVL, HLA-DQA1, SLIT2, SMOC2, ZBED2, CD84, SELP, CLEC1B, PYHIN1, CXCR4, FCGR1A, OSMR, NSG1, FGF7, C1orf162, PRDM8, IL4I1, GREM1

Column: Table_3.XLSX-stromal_DEGs-Unnamed_4
Caption: To identify the immune-related and stromal-related genes, differential analysis by using NetworkAnalyst was performed (**Supplementary Table 3**)  Click here for additional data file
Genes (1611): POPDC1, ADCY4, SFMBT2, RFX6, GATA3, TLL1, TNIP3, APBA2, DSE, VASH1, SULF1, TGFA, ADAMTS15, TPSAB1, GNAO1, FXYD6, NALCN, TRPV6, CD53, SPIRE1, PAGE1, FCGR1A, PLAC8, CHIT1, RGS7BP, IGFN1, KCNMB1, FAM110D, FCGR2B, BIRC5, ARHGEF17, GEM, SELPLG, JAG1, OTULINL, MS4A6A, BTLA, FRZB, VTCN1, MAP1A, PHACTR3, PTPRE, PTGS2, FAM171B, ZNF469, DUSP4, GASK1B, THY1, CRHBP, MS4A7, SOD3, SOX8, TMEM108, PLD4, MS4A4A, FLNA, CCND2, DNAJC5B, TMC5, CCN4, GLIS3, LPAR5, PLXNA4, FNDC1, PYGM, RGS5, SIGLEC1, C3AR1, PTPRS, SLC4A3, GABBR1, PRKCB, ERG, NGF, CACNA1H, CFAP144, RAC2, ARMCX2, EVI2B, INTS6L, CTLA4, EHD3, CTSG, PKNOX2, IL10RA, SAA2, MUC13, TWIST1, TMEM132E, SLCO6A1, CACNA2D1, ACAN, ZNF683, IL1B, EPSTI1, FAT4, BBOX1, SNCA, ABR, APOBEC3G, NPTX1, DPEP1, ADAM28, FHL2, NRK, MS4A2, RSPO3, EFEMP1, LOXL1, AQP1, TRPV4, BEND6, SYN1, CD69, GBP5, PLA2G4A, KCNIP1, LIF, FBXO43, DSCAML1, PEAR1, EFEMP2, CD27, WNT9A, RASL10B, CD38, IKZF3, CERCAM, FCRL2, PLA2R1, ZNF365, CACNG4, ADAMTS12, MAGEA3, COX7B2, BDKRB2, TUBA3C, TIE1, GPC4, SYK, FGF18, MAGEA12, KRT23, SLFN11, GAL3ST4, PEAK3, SMPX, GPRIN2, IL12B, PTGER4, ITGA3, CLEC4E, CDH3, UST, NNMT, PRICKLE1, ST6GAL2, EVC, CST7, TBXA2R, BNC1, TROAP, SEMA5A, LRRC32, METRNL, NKD2, KDR, CD300C, LTA, MRC1, SULF2, KIRREL1, ALOX5, TAF4B, COL6A1, SOX7, KRT7, NIBAN3, KCNS3, AFAP1, INMT, TPBG, SIDT1, CCR2, FGF1, HAVCR2, NPTXR, EDNRA, SP5, AKT3, APOL4, TBXAS1, RUBCNL, RAD51AP2, CD44, IGFBP7, STAB1, BTK, PHLDA3, ECRG4, HOXD10, MB21D2, SCN7A, SMIM45, KLF2, FCN1, C1QTNF2, SLC6A6, ADAMTS1, FYB1, COTL1, ADCY5, AXL, LAPTM5, NUDT10, IGF2, CRIP1, CDC25C, BLK, CCR4, FZD8, ALDH1A3, ESRP1, CCR7, ZNF462, PADI2, DPYSL3, WSCD2, RBMS3, VSNL1, QRFPR, NFATC1, PAPLN, TIMD4, APOBEC3D, ST6GALNAC3, FCRL3, SEL1L3, CCDC184, TMEM233, NPBWR1, ARMH4, CRTAM, GRIA3, AK5, THEMIS, HLA-DQA1, HLA-DQB2, C11orf96, ADTRP, FBLN2, NCAM1, MAP6, CORO2B, HTR1D, CD163, FA2H, EIF4E3, PRSS35, SPIB, XCR1, NMNAT2, MSC, ANK3, RAMP2, TLR7, CTAG2, KRT19, SOCS3, NCAM2, TRERF1, ASPN, FMO2, ABI3BP, PXDN, NMUR1, CLNK, RTN1, LILRA1, BNC2, GIMAP1, IDO2, CRISPLD2, ISLR2, KASH5, RGS1, OLFML3, CDH17, SIRPG, GSTP1, GAS6, F13A1, LTF, MYO1G, SLC22A11, DACT3, PMEPA1, PDLIM4, PTGDS, AOAH, MAB21L1, CDK15, GJA4, VANGL2, FEZ1, CEACAM21, F2RL1, TACR1, ASIC2, CBY2, KCNK17, CADPS, CR2, TLX1, RGSL1, EFS, STEAP4, MMP28, GAPT, ROR2, GPRC5A, ADRA2A, PAGE2B, TESPA1, CPLX2, TLR8, LAMC3, THBS2, ADGRE1, TLR2, EPO, C1QTNF1, PTPRB, CTNNA2, CDCP1, SPX, LDB2, ANKRD1, SNX20, KLHL30, SHISAL1, SPON1, GPRIN3, GSTM5, PCDHGA12, FCN3, EFNB3, KRT27, MMRN2, VEPH1, SLAMF6, LRRC55, MAGEC1, CILP2, PYHIN1, CEMIP, STAB2, MEOX1, ACTA2, ST6GALNAC1, COL6A2, CCL19, CD8A, DCLK1, GPR68, IL6, TNNT3, DKK4, SELL, ZDHHC15, ARHGAP23, IKZF1, CASQ2, SHROOM4, HLA-DRA, GPR55, SLC2A3, FOXC2, CCL2, HTRA4, TMEM178B, FAM180A, CTBP2, TERT, GATA5, DHH, RAB27B, UBASH3B, MFAP2, PLEK, PRELP, PCDH18, PDE2A, HAS1, HLA-DQB1, SPNS3, HECW2, SIGLEC7, HMCN1, BMPER, SLC9A9, CXCL14, NID2, ETS1, GZMA, KIT, GAS1, LIN28B, MMP9, GPR161, FCMR, ARL4C, MILR1, ZCCHC18, GUCY1A2, C14orf180, ITGA9, QSOX1, RGS4, LIMCH1, TNFAIP6, TBX21, ESAM, KCNK3, NRP2, MYOF, MOGAT3, CXCL13, MYOZ1, ATP1A2, CARD11, LXN, CSDC2, SELP, CYTIP, DUOX2, MMRN1, TMIGD3, LPAR4, FSTL5, ZSWIM5, HOXB2, THBD, GPR174, AMPD1, MAPK10, GPRC5B, DES, LAMA2, SH2D1A, ITK, PIP5K1B, RAMP3, WIPF1, HLA-DOA, PLAC9, GLIPR1, CSF2RA, DIO2, DZIP1, SPNS2, CNDP1, STRA6, FSTL3, ADCYAP1, KCNN2, CDH5, REM1, ISLR, CD300LF, BICC1, NSG1, NOS3, NPR3, COL6A3, SACK1F, STK32A, GPNMB, SIGLEC9, CTNND2, JAKMIP1, CMKLR1, CNTN3, CLEC9A, GALNT5, KCNH6, FOSB, KCNQ5, GABRP, VIL1, MGP, KRT81, C16orf54, LTK, PAGE2, CLEC11A, IL7R, SLC39A5, CPNE5, LGALS2, WNT4, CXCL12, PODXL, TWIST2, PRKAR2B, KIAA1755, HEPH, TMEM273, ACKR1, EVC2, HAPLN3, ZNF521, SASH3, FCGR3A, CLDN5, DAPP1, EBF1, GRAP2, CCR8, ICOS, MYL9, CYBRD1, CLEC17A, ENPP5, MBOAT2, ITM2A, ADGRL3, BCL6B, ITIH5, ADAMTSL2, PTPN13, MYO1A, HPGD, PTPRC, CLEC3B, PCDHGC3, CD52, WNT10A, SYT9, ARHGEF15, MYO10, PDE10A, SPSB4, FAM133A, C12orf56, PIK3CD, KLHL29, ENDOD1, ADA2, FOXL1, PDZRN3, SLC28A3, UNC5B, NCF1, MRC2, CCDC8, SPC24, SEMA6D, ASCL1, UPP2, STAP1, FERMT3, FLT3, DCHS1, MSR1, GNGT1, CLEC7A, ADAM23, LZTS1, PDPN, RGS11, ESR1, BMP6, CCL4, CD300A, CD1C, LGR6, NPAS3, EDA2R, DACT1, SUSD5, ITGB2, CARMIL2, LCK, THSD7B, TRPC4, NTRK3, HLA-DPA1, CAMKK1, BEST4, ANOS1, SLIT2, IGFBP5, TSPAN2, NPY5R, PECAM1, NRXN3, GDF6, LFNG, RARB, HAND2, PTTG1, GCSAM, CPXM1, FGL2, CFTR, RAB33A, HDGFL3, CPA4, LILRB4, CD180, RUNX3, BACE2, TM6SF1, GBP6, SAMD9L, C7, PNOC, PDE7B, TFEC, C9, ADD2, FMOD, GSDMA, ADAM33, SIT1, MFAP4, KNDC1, GJC2, GNB4, FAM228A, CCL18, BASP1, TNFRSF9, PCDHGB7, LRRC15, PHYHIPL, S100A4, IL2RA, CD80, TNFRSF8, CYBB, MARCO, NTNG2, THSD7A, CHST8, CD96, P4HA3, LAIR1, KRT86, KIF26B, ADGRA2, LY9, COL10A1, KIAA1549L, PLAU, ITGA8, EVI2A, EDNRB, ARHGAP31, VIM, MAP1B, IGSF9B, COL16A1, CHSY3, RGS6, TSPYL5, KCNK6, TMC8, PCP4, CADM3, ITGBL1, CHST1, PLPP4, DOC2B, SCD5, SLAMF1, SAMD11, RGS18, RASSF9, PLA2G2A, GNA15, PDE1A, CHI3L2, PNMA8B, TMIGD2, CLEC4G, CR1, NEK2, FOS, GREM1, ERICH5, FILIP1L, TREML2, RFLNA, ASB2, BEGAIN, NEXN, TCEAL7, CD8B, AEBP1, PRND, ZNF135, PABPC5, COL4A1, MXRA5, MAGEB2, PDGFD, CARD18, CLEC5A, GALNT7, AMOTL1, LTB, GRAP, SMOC2, ITPKB, MAGEB17, COL8A1, CDH19, HTR2B, SELE, TMEM200A, HTRA1, IL2RG, MAP9, ARHGAP20, GIMAP4, CD226, VENTX, TCF4, PTGIS, ADAMTS3, PNCK, OPCML, TMEM163, P2RY12, LTBP2, TGFB3, TNFSF8, SLITRK4, ZEB2, DKK3, PTX3, ADAM12, KBTBD11, SRPX2, COL15A1, THBS1, S1PR4, FMNL3, SPINT1, PNMA8A, PIK3CG, NTF3, TIMP2, S100B, PRR16, LAMC2, MACC1, PLPPR1, SHISA2, PTGFR, MYOM3, CD6, MYH11, IGSF9, KCND3, ANK1, ADCY7, HOPX, ICAM3, GRIP2, MEDAG, ALKAL1, CALHM5, CD4, TRIM22, SERPINA12, SRARP, TIMP1, CCL21, KIF5C, FGD5, GPR34, FXYD2, LSAMP, HSPB6, FPR3, PRAM1, GPX8, SOX17, CCL11, RNF182, KCNU1, SAPCD1, TAGAP, HIC1, COL4A4, SLC6A2, CD5, MGAT3, CYYR1, ADH1C, ZNF853, IL17RD, KLK2, GPR183, CDH11, LMOD1, EGFL6, BMX, MRGPRF, PODN, TAL1, PDE4B, HSPB7, CCN3, KCNA5, TBX1, GNG4, HK1, HRH2, PTGER3, APOBEC3H, COL23A1, CHRDL1, PPP1R16B, HOXC4, RNF180, PBX4, RHOH, JHY, ARHGEF4, TMPRSS13, NAP1L3, CHRM2, DOK6, VSIG1, LHX6, IL21R, PDZRN4, C1QA, GDF2, MYBL2, NACAD, PRSS23, CST2, KLRB1, CD40LG, RCSD1, RERG, EPHA3, HSPB8, DNAH2, CD70, JAM3, CPA3, SNAI1, MTHFD2, KCNG1, GNA14, C1QTNF7, MSX2, CYS1, HDAC9, PCDH12, EFNB2, TPSB2, FZD10, CCN2, TAGLN, TMEM26, COL1A1, SIGLEC10, CELF2, SLC34A2, TCHH, SSPN, PCDHB4, ZFPM2, COL4A3, KCNJ16, TIFAB, CD1E, COMP, AQP6, HCN4, CRACDL, HTRA3, ANGPTL2, GHRHR, FAM43B, SGCD, CTHRC1, IL10, ZNF716, KRT5, OR51E1, PPP1R14A, PRSS3, RASSF2, SFRP4, CILP, LCN6, PTGER2, GREM2, CIITA, ARNT2, CDC42EP3, GRID1, CEACAM4, FCRLA, MAMDC2, IFITM1, HOXB4, BCO2, RASGRP1, LILRB1, CREB3L1, HMGCLL1, TSPAN18, ACTC1, ADAMTS2, TMEM47, DEFB1, TRIM54, ATP2A3, GPR84, VGLL3, VCX, HS3ST2, FGFR2, ALDH3A1, C1QB, ANXA3, EML6, OMD, CBFA2T3, CXCR4, RUNX1T1, EGR2, CD207, TLR10, DCAF4L2, P2RY13, PTAFR, POSTN, GPR171, PTN, CCDC3, UNC5C, SEMA3D, PLCL1, MCOLN2, LRRC4C, FGD2, GAB3, GPR82, LIFR, BIN2, LTBP4, PRKCH, MDFI, MECOM, SLA, FAM3B, WFDC1, SCN1A, CCL24, GPR18, HTR7, GFPT2, HSPG2, PRSS22, CXCR2, FUT8, ADAMTSL1, SLC4A10, TMEM200C, FPR1, FLT4, MNDA, PDLIM3, RHBDL3, OLFML2A, ST8SIA6, IL33R, SCG2, SLC5A1, HS3ST1, MUC6, CD3E, FSTL1, SAMD5, SRL, FGF7, GIMAP6, DOK2, SYNC, COL2A1, COL14A1, TNXB, LINGO3, AIM2, B3GALT5, ZBED2, MN1, P2RX1, OLFM1, TMEM119, MARK1, SLIT3, SSC5D, F2RL3, C3orf80, KCTD12, PROM1, CXCL1, LHFPL6, SPN, ZNF366, CCL5, FGFR1, PLN, ECSCR, TRAT1, XKR6, GJA1, XYLT1, COL3A1, ZNF677, MKX, COL8A2, WNT2, BCL11B, CD1B, LDOC1, RORB, FBN1, KCNA3, KIF26A, CNTN4, MEF2C, IL2RB, GNG2, ARHGEF6, ARHGAP30, MYOM2, BANK1, ENG, SIGLEC8, KCND2, MEIS3, CCN5, PLAT, CLIC6, BPI, HBE1, NLRC3, CXCL2, KLHL6, DPT, DIO3, CCDC85A, SGCA, TBX4, GRHL2, SCARF2, VNN1, RAB31, COL12A1, TCF21, EMILIN1, NFASC, LAMA1, PRDM9, LRRC17, HENMT1, TSPAN11, BMP5, SLAMF7, CAMK4, HCLS1, DUOXA2, ARHGDIB, SEZ6L, SRPX, DOK5, P3H2, PSTPIP1, FMN2, GALNT17, MMP2, LRCH2, KCNJ12, RPS6KA2, SIM1, FILIP1, TUBA1A, GPM6A, SFN, ID3, FOLR2, IFI44L, HEYL, CNN1, PRKCQ, TP73, AIF1, CXCL6, MMP7, TNFRSF13B, PIK3R5, FMN1, TNFRSF17, ANXA8, CD84, JAM2, UGT1A7, PTGIR, SYTL3, TRAF3IP3, RAI2, FPR2, NUF2, SCARA5, EPHB1, MEGF6, SLC24A3, ID4, MCTP2, INPP4B, GYPE, IL12RB1, CABCOCO1, RHOJ, IL18, MAGEA1, LAMP5, SEMA3C, ELANE, MZB1, PARVG, MMP23B, GLT8D2, CH25H, SUSD2, PLA2G5, NHSL2, MSRB3, PRRX1, SEMA3A, NLRP3, CNR2, MGAT5B, SLPI, CHST3, GATA2, CD79A, FZD2, EPB41L4A, RRAD, PLCXD3, AJAP1, RYR1, CNTN1, LYPD5, CYSLTR1, SIGLEC14, MAGEC2, GPR132, RIPK3, CCR1, SERPINE2, PTPRR, CLEC4F, JCHAIN, EDIL3, TMEM71, MMP16, EPHB3, CCL22, PPP4R3C, ITGA4, SYTL2, FLRT2, P2RY8, TNFSF13B, PARM1, EMP1, PDE3A, KCNN3, CPZ, CAMK1G, BATF, RASAL3, ADGRE2, RFPL4B, PGR, KLF8, FAM163B, CAPN6, EPS8L1, MARVELD1, PI3, PAGE4, LILRA4, PDX1, LUM, ITGB8, MYOCD, RNASE6, CDR2L, GUCY1B1, CXCR6, NME8, TDO2, PCDHB7, SIRPB1, RPL10L, SLAMF8, CD248, MFAP5, MAGEA6, SFRP1, SYT11, GZMK, CSMD1, THEMIS2, NCR3, INS-IGF2, GPBAR1, IFI16, GPR27, TACSTD2, FLI1, SVEP1, CCDC89, HGFAC, IGSF6, F2RL2, SLCO2A1, P3H3, CD48, NCKAP1L, FOXF2, COL11A1, ZNF311, MAL, UBASH3A, PLCB4, FOXF1, TUBB6, SLC8A1, SPART, TMEM100, CSF2RB, TENM4, CCR5, F3, MYOZ2, CRMP1, AHNAK2, HCK, LDAF1, LCP2, VCAN, JPH2, CDH6, GNGT2, DQX1, DDR2, LPAR1, CRISPLD1, CRTAC1, EPHA4, GLI2, OLFML2B, SLC7A7, GPR173, NRROS, CD86, GDF10, NGFR, NXN, B3GNT7, PYGO1, PHF24, CXCL9, PTH1R, ATP10A, KCNK15, C1QC, NHS, DUSP26, RAB25, ELN, CXCL11, OSM, NOTUM, TNC, GSN, NPY1R, GUCY1A1, RCAN2, OGN, TASL, ZNF423, CCDC80, GPSM3, TMEM156, OLR1, COL5A1, RERGL, TPPP3, CD74, MAGEL2, GLIPR2, CLEC2B, KAZN, ALOX5AP, ANTXR1, CCBE1, PI16, BMPR1B, ODAM, HLA-DRB5, HSPB2, COL13A1, IL34, ZNF831, PTPN5, CD3G, PLAAT5, PRKX, STAC, ANKRD33B, DCN, ALKAL2, CLEC14A, BGN, SAMSN1, TMEM130, CSTL1, NTRK1, GPR65, IGF1R, NTRK2, DOCK10, PEG10, PCDHAC2, MOXD1, IPCEF1, CLIC5, COLEC11, GIMAP8, TMEM121, GLI3, PNMA2, ADGRB3, HHIP, CORO1A, CFP, PDGFRA, SPINT2, SLC22A17, OSBPL5, NAV1, KCNE4, GALNT12, CNTNAP4, SERTAD4, CRACD, P2RY10, DPEP2, ADAMDEC1, IL33, CD33, SLC22A1, PTPN7, TSHZ3, ARHGAP15, COL1A2, MEP1A, EOMES, ID1, C1QTNF3, SAMD3, ANO4, KLHL4, IGFBP6, MT1M, MS4A1, ANXA1, ARHGEF25, MXRA8, CRP, TCL1A, LRRN3, SYNPO2, EFNA5, SYNDIG1, MAP1LC3C, CYBA, TMEM204, ECM1, CNRIP1, DOCK2, CD22, EME1, SLFN12L, STING1, NIBAN1, CD34, VSIG4, DNASE1L3, PROCR, EBI3, ACKR5, PTPN22, MMP12, CYSLTR2, OSBPL10, IRAK3, FCER1A, PELI2, RHBG, IGLL5, WNT7B, PTGS1, FAM110C, SDS, RTL8B, DKK2, MPEG1, PODNL1, AMPH, TOX, RIPOR2, NEGR1, SAA1, PCDH7, CTSW, ARHGAP9, FAP, PRDM8, ST8SIA4, LGI2, SLC30A3, SULT1C4, HACD4, JAK3, ADGRF5, ANK2, HGF, PLA2G2D, SIRPB2, SMIM10, CD37, HLA-DRB1, PAMR1, ITGA11, CALHM6, IRAG1, PLTP, ANGPTL1, CD247, CTSV, REG3A, MYCT1, F2R, CLEC12A, RNF150, LBH, TAFA5, ADCY3, KANK3, CD200, LILRA2, HEG1, ASPG, PRKG1, EGR3, DCAF8L1, SYT13, IL24, CSF1R, CLSTN2, EMCN, FOXS1, KCNN4, LMO2, CALCRL, CLDN10, APOBEC3C, PCDH17, PKP1, IRF4, COL22A1, LSP1, PHOSPHO1, LRRC4, DCAF8L2, PRTG, LOXL4, ZBP1, SHISA3, RASGRP4, OSR1, NALF1, HOXB3, ABI3, PCBP3, SLC7A4, MFSD2A, STYK1, CERKL, GJA5, PLXDC2, GAS7, SSX1, LRRK1, SCIMP, NPFFR2, RASL11B, GRIN2A, HAMP, HPSE, PLCB2, C14orf132, PRDM1, FCRL5, BHLHE22, COLEC10, FBLN5, B3GALT2, FAIM2, SRGN, GLP2R, CACNA1C, WDFY4, GALNT16, CXCR3, FCRL1, CD93, BOC, GPR141, ANGPT1, PDZD4, RET, PAPPA, CXCL8, ALDH1L2, CLEC1B, PMP22, TRPA1, NOTCH3, LILRA5, CTTNBP2, ARHGAP6, TMEM154, EMB, HLA-DQA2, HLA-DPB1, LDHB, STMN3, APLNR, TC2N, HLA-DMB, LTBP1, PDCD1LG2, GGT5, MAGEA8, CPXM2, CRYAB, PRSS8, STMN2, NTM, PGM5, RUNX2, VAV1, NFAM1, EPB41L3, SPARC, TGFB2, CHST4, MYH4, TIGIT, PTPRZ1, SFRP5, VEGFC, CD2, LY86, PTPRT, NR4A3, ARHGEF10, HAS2, FAM167A, COL4A2, SLA2, CCL26, MYL3, GPR20, FIBIN, POU2AF1, CLEC4M, SAA2-SAA4, TEK, DOCK8, DLL1, CALHM2
